Gene lists read by software from the paper's tables and supplementary files (Rummagene). Names were converted to human gene symbols, whatever the organism studied; row order is not kept.

Genes (5): PALB2 BRCA1 CHEK2 ATM BRCA2
Column: 41698_2024_710_MOESM2_ESM.xlsx-S2-Table_S2_Summary_statistics_of_ClinVar_annotations; 41698_2024_710_MOESM2_ESM.xlsx-S3-Unnamed_4; 41698_2024_710_MOESM2_ESM.xlsx-S4-Table_S4_Summary_statistics_of_model-based_annotations_compared_to_ClinVar; 41698_2024_710_MOESM2_ESM.xlsx-S5-Unnamed_2

Paper: PMC11490490
